Source: Rummagene, which extracts columns of genes from supplementary tables. Genes are given as human symbols even where the study used another organism, and not in the table's order.

Genes (55): ACKR3, AQP12A, COL2A1, CRABP1, CT45A1, CT45A5, CTCFL, CYP1B1, DDX43, DMRTB1, DUSP23, ECHDC2, EFS, GAGE7, GPAT2, GSTT2, GSTT2B, GTSF1, H1-1, HORMAD1, HPDL, HSPA1A, ICAM2, IRF7, KCNE4, KLHDC9, KRT19, KRTCAP3, MAGEA2B, MAGEA6, MAGEA8, MAGEA9, MEIOC, MEST, MLH1, MOV10L1, MT1G, NEFH, NPW, OBP2A, OPLAH, PLP2, POTEI, PRRX2, PRSS21, RBP7, RIOX1, SLC22A24, SOHLH2, SOX17, SPMIP6, TCF15, TDRD9, VCX2, XAGE1B
Column: CAM4-5-2522-s008.xlsx-S1-Supplementary_Table_S1_Properties_of_genes_upregulated_by_MBD-TET1-CDwt
Caption: Table S1. Properties of genes upregulated by MBD‐TET1‐CDwt  Click here for additional data file

Paper: PMC5055179
